Paper: PMC4691746
Gene lists read by software from the paper's tables and supplementary files (Rummagene). Names were converted to human gene symbols, whatever the organism studied; row order is not kept.

Column: supp_gr.188839.114_SuppTables.xls-Table_S4_-_Y_gene_status-Gene
Caption: Supplemental Material
Genes (18): AP1S2, GPM6B, ZRSR2, SRY, AMELY, SEPHS1, KDM5D, BCOR, UTY, EIF1AY, MBTPS2, TMSB4Y, HMGB1, DDX3Y, BTG1, USP9Y, RBMY1A1, ZFY

Column: supp_gr.188839.114_SuppTables.xls-Table_S5_-_X_annotation-gene_symbol
Caption: Supplemental Material
Genes (627): SCML1, PBDC1, HEPH, EGFL6, PRDX4, RTL5, GUCY2F, DOCK11, BEND2, ZFP92, IGBP1, NSDHL, PHEX, VEGFD, CDK16, GJB1, ZNF182, MBTPS2, LPAR4, FAM120C, DUSP9, RTL4, TCEAL1, UBE2A, COL4A6, PWWP3B, SYN1, CFP, ARHGAP6, MAGEH1, LANCL3, SLC9A7, PIR, SNX12, AKAP14, FTHL17, CFAP47, NUDT10, POF1B, UTP14A, SPIN2A, RAB41, RBMX2, EDA, TSPAN7, IRAK1, CCDC120, BRS3, ZBTB33, NUDT11, F8A3, PDHA1, ACE2, PRR32, AWAT1, S100G, NDUFB11, USP9X, RPL36A-HNRNPH2, PABPC5, SPIN3, SMPX, ESX1, PHF8, NEXMIF, TBL1X, POLA1, GPC4, PCDH19, SHROOM4, ZNF630, MED14, APOOL, PCYT1B, VSIG1, POU3F4, BMX, PLS3, GPM6B, PJA1, ARL13A, PRRG3, DNASE1L1, ATP7A, NRK, DYNLT3, ZMYM3, HSFX2, DMD, PTCHD1, MCTS1, RLIM, ATP1B4, SPACA5, SERPINA7, RPA4, TRMT2B, ZNF711, CENPI, EFHC2, SLC38A5, DDX53, UPRT, MSL3, DMRTC1B, SH3BGRL, CT83, DMRTC1, PIM2, ZNF41, RAB9A, SYTL5, PORCN, CSTF2, STS, MSN, DACH2, OPHN1, PDZD4, SLC25A53, OTUD6A, CD40LG, GPRASP2, NXT2, HCCS, MAP3K15, GABRE, SLC25A14, RBM3, H2AB1, SUV39H1, ZNF280C, RBBP7, ZDHHC9, BEX2, ARX, PLXNB3, RNF128, PASD1, ADGRG2, IQSEC2, SAT1, DCAF12L2, PFKFB1, LHFPL1, MAP7D3, RTL9, VSIG4, IL1RAPL1, CNGA2, RENBP, GPR101, GABRQ, PNPLA4, TGIF2LX, TKTL1, ZIC3, FGF13, TEX28, DKC1, TIMM17B, FRMPD3, FAM199X, PAK3, YIPF6, IDS, TAF1, MORC4, GNL3L, NYX, HMGN5, CASK, CXorf58, SYAP1, CHM, TCEAL5, TMEM164, ALAS2, KLHL4, PPP1R3F, OTUD5, AMOT, AIFM1, FGF16, BCLAF3, F8A1, IRS4, TSR2, RNF113A, TMEM255A, SOWAHD, NALF2, TCEANC, ASB11, TMSB4X, TAB3, ZC3H12B, TIMP1, PHKA2, USP51, KIF4A, ACTRT1, TMEM35A, MAGIX, JADE3, RBMX, RGN, ATP2B3, VBP1, MTCP1, H2AB3, OFD1, SASH3, FOXO4, GPR50, SMC1A, FATE1, IL13RA1, IKBKG, FUNDC2, AP1S2, P2RY4, PGRMC1, LAMP2, RS1, SH2D1A, LUZP4, MOSPD2, CDX4, IL1RAPL2, CD99L2, SYTL4, SLC6A14, BRWD3, ASB9, CDKL5, TCEAL6, TREX2, ZMAT1, GPKOW, UBL4A, CLDN2, PCDH11X, PIGA, STK26, GATA1, PLAC1, RAB39B, XIAP, GDI1, PHKA1, PLP2, DUSP21, ATG4A, LDOC1, TMEM47, GDPD2, BCAP31, MAGT1, ARMCX6, ARAF, APEX2, TENM1, GABRA3, ERCC6L, VAMP7, MOSPD1, YY2, STARD8, KLF8, ARMCX4, EBP, AFF2, BEX3, EDA2R, ABCB7, ATP6AP2, GPRASP1, TIMM8A, DNAAF6, GRIPAP1, CAPN6, MAGED2, WAS, BTK, APOO, MAMLD1, HTATSF1, AMELX, TBC1D8B, NXF2, TMLHE, SLC7A3, ZXDB, PCSK1N, CXCR3, THOC2, SLC16A2, MTMR8, CCNB3, LAGE3, MAGED4B, USP27X, IL2RG, DGKK, UBQLN2, HSD17B10, FRMPD4, AKAP4, ZNF449, NAA10, NKRF, XK, TAF7L, SLITRK2, TBC1D25, ZRSR2, ASB12, CT55, NAP1L3, MID1, WNK3, PIN4, RRAGB, MAGED4, PDZD11, SYP, RIBC1, DIAPH2, ANOS1, IL13RA2, RPS4X, ACSL4, GPR82, MID2, EMD, CXorf66, KCNE5, CYBB, FAAH2, VMA21, CUL4B, ALG13, PRRG1, COX7B, ARR3, AGTR2, INTS6L, TMEM185A, CHRDL1, LAS1L, FLNA, HPRT1, RPS6KA6, SSR4, RIPPLY1, FRMD7, C1GALT1C1, PABPC1L2B, TRO, MAGED1, EFNB1, AR, MXRA5, DRP2, LRCH2, USP11, HNRNPH2, KDM6A, ARMCX5, RPL10, TBX22, P2RY10, MORF4L2, SLC35A2, FTSJ1, HDAC6, CXorf38, CCDC22, KLHL34, AKAP17A, EIF1AX, ZCCHC13, NAP1L2, MECP2, PDK3, GPRASP3, FAM50A, MAOB, PABIR3, LONRF3, FANCB, FAM133A, TNMD, ZDHHC15, CACNA1F, TSPAN6, PQBP1, CCDC160, AMER1, ATP6AP1, ATRX, GRPR, CHST7, PNMA5, STEEP1, DLG3, SRPX, TASL, NHS, RBM41, DCAF12L1, MID1IP1, BRCC3, WDR44, TFE3, G6PD, TRAPPC2, MTMR1, GEMIN8, ZNF75D, KLHL15, GK, IDH3G, MCF2, MED12, COL4A5, HAUS7, FMR1, GLRA2, TCEAL2, REPS2, PRPS1, TCEAL8, APLN, IGSF1, MAGEE2, CHIC1, GCNA, RHOXF1, ZCCHC18, NKAP, ELF4, ABCD1, GSPT2, NLGN4X, NR0B1, TRPC5, CTPS2, GLA, KCND1, FUNDC1, PLCXD1, NLGN3, SPRY3, TEX13A, WWC3, SLC10A3, SATL1, SPIN2B, BCOR, MAP7D2, TCEAL4, WDR13, ARMCX2, OPN1MW, TLR8, GLOD5, RAB33A, GPR173, UPF3B, ARHGEF6, ZNF157, MBNL3, EIF2S3, ARHGAP36, MMGT1, ARHGEF9, PRICKLE3, ZC4H2, GPR119, EOLA1, HTR2C, SH3KBP1, GPC3, PHF6, XKRX, SRPX2, ACOT9, PRPS2, TMSB15A, RAB9B, SLITRK4, MTM1, FOXR2, CXorf65, UBA1, DCX, SCML2, STAG2, CLTRN, PAGE2B, PPEF1, CLCN4, SHOX, TXLNG, MAOA, HUWE1, SLC9A6, SOX3, RAI2, CLCN5, RPS6KA3, KDM5C, GRIA3, F8, AVPR2, TCEAL9, RPL39, AWAT2, TSC22D3, TSPYL2, DIPK2B, GAB3, DGAT2L6, WDR45, MAGEB16, ZFX, PPP2R3B, ITIH6, F9, NHSL2, USP26, ZNF185, ITM2A, MPP1, PSMD10, PAGE4, FAM3A, ZXDA, GPR34, SLC6A8, TENT5D, NUP62CL, RBM10, SHROOM2, TMSB15B, DDX3X, NXF2B, ENOX2, PRKX, SRPK3, TCEAL3, CYLC1, BEX5, CNKSR2, PUDP, GTPBP6, HDAC8, HS6ST2, ADGRG4, ARMCX3, KLHL13, TAF9B, OTC, RAP2C, ZNF275, PABIR2, CETN2, BCORL1, HCFC1, PRAF2, NDP, TMEM187, CITED1, ATP11C, AMMECR1, NDUFA1, RADX, FOXP3, NCBP2L, FGD1, ERAS, OGT, SLC25A5, BGN, TLR7, PNCK, RPGR, TCEAL7, BEX1, SLC25A43, CA5B, CCNQ, RP2, SPIN4, SEPTIN6, HMGB3, HDX, BEX4, UXT, TEX11, TEX13B, ELK1, NOX1, CLIC2, RPL36A, FHL1, PABPC1L2A, PGK1, BMP15, NXF3, ARMCX1, ZNF81, L1CAM, FMR1NB, VGLL1, SMS, GPR174, GPR143, ARHGAP4, OCRL, ZCCHC12, PLP1, CMC4, XPNPEP2, SMARCA1

Column: supp_gr.188839.114_SuppTables.xls-Table_S8_-_X_unitary_pseudo-gene_symbol
Caption: Supplemental Material
Genes (8): ZNF275, RAB41, GUCY2F, AWAT1, SLITRK2, RPA4, ZFP92, ITIH6
